Source: Rummagene, which extracts columns of genes from supplementary tables. Genes are given as human symbols even where the study used another organism, and not in the table's order.

Genes (8): BECN1 BCL2 CASP3 PARG CASP9 CASP8 DECR1 TAPBP
Column: fimmu-16-1676563.nxml-Table_1-Unnamed_0; Table4.docx-0-Gene_Symbol

Paper: PMC12708328
